Paper: PMC7131892 (part 44 of 222)
Gene lists read by software from the paper's tables and supplementary files (Rummagene). Names were converted to human gene symbols, whatever the organism studied; row order is not kept.

Column: NIHMS1554664-supplement-Sup_DataSet_5.xlsx-GO_AD-Unnamed_79
Caption: top of the list by performing an incremental enrichment analysis (Methods, see Supplementary Data 4–**5**)  Supplementary Data 5 Gene ontologies of brain disorder risk genes based on cMAGMA
Genes (54): ABCA1, ADSS1, CACTIN, CDK2AP1, CENPK, CILK1, CSGALNACT2, DYRK2, EGF, EPS8, FXYD5, GPR15, GRIA1, HDAC3, HES1, HIF1A, HOOK1, IL10, ING2, ITGB1, KCNC4, KNG1, MED6, MNS1, MYOM3, NDUFA7, NF1, NLRC5, PGF, PIWIL2, PLA2R1, RAB3GAP1, RAB3IP, RBBP6, RELA, RPL13, RUVBL2, RWDD1, S100A12, SFTPA1, SH3GLB1, SHANK3, SMG5, SPART, STIL, SULF1, TADA3, TGFBR1, TRAF6, TUBGCP6, UBQLN1, USF1, USP6NL, XRCC4

Column: NIHMS1554664-supplement-Sup_DataSet_5.xlsx-GO_AD-Unnamed_80
Caption: top of the list by performing an incremental enrichment analysis (Methods, see Supplementary Data 4–**5**)  Supplementary Data 5 Gene ontologies of brain disorder risk genes based on cMAGMA
Genes (53): ABL2, ARL8B, BBS2, BLOC1S1, BRAF, C5, CDK7, CENPX, CEP72, CHAMP1, CRTC2, CTH, CUX1, CYP1B1, DDX39A, DLAT, DRC2, DRG1, GNAI1, HIKESHI, HJURP, KERA, KLF4, LTBP4, MACF1, MAPK14, MIER1, MTHFD1, MYO1B, NADSYN1, NSG2, OPTN, P2RX6, PINX1, PMAIP1, PSMD1, RFC5, RNF25, RNF7, RPSA, RRAGA, SFTPA2, SH2D6, SOS1, STAT5B, STC1, STXBP4, TGFB1, TGFB3, TRIM11, VMA22, ZAP70, ZNF335

Column: NIHMS1554664-supplement-Sup_DataSet_5.xlsx-GO_AD-Unnamed_81
Caption: top of the list by performing an incremental enrichment analysis (Methods, see Supplementary Data 4–**5**)  Supplementary Data 5 Gene ontologies of brain disorder risk genes based on cMAGMA
Genes (51): AIM2, ATP8B3, BRMS1, C6orf89, CARD8, CCNH, CDCA8, CDYL, CHST4, CISH, CXADR, DMTN, ENG, ERCC3, FGF2, FUT3, GBP1, GJC2, IFITM3, ING4, IRF1, IRF7, KCNE2, KIF13A, KIF25, LOXL3, MAPK1, MAPKBP1, MYO5C, NFATC4, NUDC, NUP155, PINX1, PIWIL1, PRLHR, PSMD2, RAB42, RGS2, RPS9, SORD, STX17, STX3, SYCE1, TEN1, TLR1, TPM3, UBC, VPS37A, VPS51, YWHAH, ZC3H13

Column: NIHMS1554664-supplement-Sup_DataSet_5.xlsx-GO_AD-Unnamed_82
Caption: top of the list by performing an incremental enrichment analysis (Methods, see Supplementary Data 4–**5**)  Supplementary Data 5 Gene ontologies of brain disorder risk genes based on cMAGMA
Genes (51): ACER2, APBB2, APPL1, ARG1, ATP13A2, ATP5F1A, BBS4, CALM3, CANT1, CELA1, CRHR1, CRTC1, CTR9, CYP19A1, DAB2, DDB2, DEPDC5, DISP3, EML2, ESPNL, GALNS, GOLGA2, HELB, ICAM1, IFNA5, IFT52, IFT57, IL1B, IL36R, KCNT1, LATS1, MCM9, MGARP, MUS81, MYO7A, NAT10, NUGGC, PAAF1, PSMD14, RGS4, RPL36, RPS21, RTEL1, SRF, TLR3, TLR6, TNFRSF14, TREML4, TTBK2, USP22, VTI1A

Column: NIHMS1554664-supplement-Sup_DataSet_5.xlsx-GO_AD-Unnamed_83
Caption: top of the list by performing an incremental enrichment analysis (Methods, see Supplementary Data 4–**5**)  Supplementary Data 5 Gene ontologies of brain disorder risk genes based on cMAGMA
Genes (48): ABCA2, ABHD2, ADCY7, ADGRG1, ALOX15, ATG4D, ATL2, C3, CD1D, ERCC5, F11R, FUT9, GATA6, GLMN, GOLGA3, GRAP, HACL1, HCRT, HEYL, HIF3A, HMGCR, HP1BP3, IFNA16, IHO1, IL18R1, KIF1C, KIF23, MARVELD2, MCM3, MICAL1, MKKS, MTA1, MTPN, NCBP2, NUDT16, PICK1, PPM1B, PRDX3, PRRT2, RAB1A, RAB3GAP2, RPS7, S100A14, SGF29, SPACA3, STK4, TAGLN3, TRAPPC8

Column: NIHMS1554664-supplement-Sup_DataSet_5.xlsx-GO_AD-Unnamed_84
Caption: top of the list by performing an incremental enrichment analysis (Methods, see Supplementary Data 4–**5**)  Supplementary Data 5 Gene ontologies of brain disorder risk genes based on cMAGMA
Genes (49): ADORA1, AFMID, ATP13A2, CCR5, CEP250, CHRNE, CLDN1, CLIP1, CLTC, EVA1A, FFAR2, FNBP1L, GHSR, GMNN, HMGB1, HSPG2, IDE, IFNK, ITGA6, ITGB1BP1, KIF1A, MMS19, MTERF1, MYO10, NRAS, ORC3, PDE4D, PI4K2A, PLK3, PRKCB, RPL38, RPS15, RREB1, SALL4, SCARB2, SEPTIN12, SOS1, TARBP2, THY1, TOP2A, TOP6BL, TRAF6, TRIM71, URB2, VAMP5, WNT2, XBP1, YWHAZ, ZFAND2A

Column: NIHMS1554664-supplement-Sup_DataSet_5.xlsx-GO_AD-Unnamed_85
Caption: top of the list by performing an incremental enrichment analysis (Methods, see Supplementary Data 4–**5**)  Supplementary Data 5 Gene ontologies of brain disorder risk genes based on cMAGMA
Genes (49): ACVR2A, AKT1, APAF1, ARAP3, BMP7, CCR7, CD200, CD28, CNTNAP1, CPLX1, DCTN3, DRC4, ECM1, ENOSF1, GABARAPL1, GBP7, GOLIM4, HEY2, HMOX1, IFT172, IGFBP5, IQGAP2, ITGA5, KCTD11, LDLRAP1, LEMD3, LGR4, MAP1S, NPY5R, PDGFRB, POLR3A, POT1, RAD23A, RAD50, RB1, RFTN1, RPL22, SIRT7, SLC2A4RG, SPIDR, SRSF7, STX5, TAX1BP1, TERF2IP, TRAPPC10, TTC8, UCHL1, XRCC3, ZNF622

Column: NIHMS1554664-supplement-Sup_DataSet_5.xlsx-GO_AD-Unnamed_86
Caption: top of the list by performing an incremental enrichment analysis (Methods, see Supplementary Data 4–**5**)  Supplementary Data 5 Gene ontologies of brain disorder risk genes based on cMAGMA
Genes (49): ARSA, ASAH2, BCL6, CACNG1, CAMSAP1, CCDC40, CENPS, CHUK, CLASP2, CLDN1, CLU, DEPDC7, DYNC2LI1, EFNA3, EGFR, EXOC4, EZR, GOLT1A, HAT1, HSPG2, KCNC2, KIF13A, LDLR, LEPR, MON1A, MYLK2, NCK1, NLRC5, NOD1, NOD2, PPP2CA, PROC, PRXL2B, PSMD13, RAB6C, RAN, RECK, RHOT1, RPL4, SDCBP2, SKOR2, SNAPC4, SPINK1, SRSF4, STX8, TKFC, VPS33A, XPA, ZFPM1

Column: NIHMS1554664-supplement-Sup_DataSet_5.xlsx-GO_AD-Unnamed_87
Caption: top of the list by performing an incremental enrichment analysis (Methods, see Supplementary Data 4–**5**)  Supplementary Data 5 Gene ontologies of brain disorder risk genes based on cMAGMA
Genes (49): ACVR1C, ADCYAP1, AMFR, ANP32B, ARL17B, B2M, BCL6, BUD31, CCM2L, CCNE2, CD2, CTSB, DCAF17, FIGNL1, FUT1, GEM, GJA8, GSN, HDAC2, IFIT5, INPP5K, LYG1, LYN, MACF1, MAP1LC3B, MIS18BP1, MPZ, NECTIN2, NSRP1, OGG1, PLK2, PSMC3, PTX3, RAB1A, RDX, RHEBL1, RPL15, SMG7, SUPT3H, SYT9, TBC1D15, TBC1D2, TBK1, TPGS1, TSPO, TUBGCP2, UBA52, VTN, YWHAZ

Column: NIHMS1554664-supplement-Sup_DataSet_5.xlsx-GO_AD-Unnamed_88
Caption: top of the list by performing an incremental enrichment analysis (Methods, see Supplementary Data 4–**5**)  Supplementary Data 5 Gene ontologies of brain disorder risk genes based on cMAGMA
Genes (48): ADCY10, AGO2, AKAP9, ARRB2, ATP8A2, BAG5, BRD7, CALM3, CAT, CCDC88A, CLIP1, CRK, CSGALNACT1, CX3CR1, EPAS1, EPHA1, ERCC4, GINS2, GLRB, GPSM2, HP1BP3, HSP90AB1, ITGA2, JAG1, KIF23, LRPPRC, MBTPS1, MIER1, MTMR3, NME1, PACSIN3, POLR1E, PSMD12, REEP2, RPLP2, RUSC1, SCAP, SEC24C, SIGIRR, SMPDL3B, SRSF11, TAF6, TAGLN, TLR9, TMEM184A, TRIM11, VCPIP1, ZP4

Column: NIHMS1554664-supplement-Sup_DataSet_5.xlsx-GO_AD-Unnamed_89
Caption: top of the list by performing an incremental enrichment analysis (Methods, see Supplementary Data 4–**5**)  Supplementary Data 5 Gene ontologies of brain disorder risk genes based on cMAGMA
Genes (46): ACY1, ADAM15, AFDN, APBB1, AQP2, ARHGAP9, ARL3, B3GAT3, BST1, CCT3, CHMP1A, CNTD1, COG1, CSNK1G2, CTSB, DSP, EXOC3L1, EXOC8, EZH2, F12, FEM1A, GAL3ST3, GNAI1, HMGA2, ICMT, IKZF4, KNL1, LILRA4, MAP1B, MIB1, MX1, NEK4, ORC2, PRG2, PTGIS, RAB29, RET, RPS27, RRAD, SH2B2, SNAP25, SPG7, TRIM8, TXN2, UTRN, WDR45B

Column: NIHMS1554664-supplement-Sup_DataSet_5.xlsx-GO_AD-Unnamed_90
Caption: top of the list by performing an incremental enrichment analysis (Methods, see Supplementary Data 4–**5**)  Supplementary Data 5 Gene ontologies of brain disorder risk genes based on cMAGMA
Genes (47): ACER1, ALB, ANPEP, CACNB3, CARD9, CBL, CD46, CEP55, EXOC3, EXT2, FBXO2, GOLGA2, GOLGA8A, GTF2B, IDO1, IFNAR2, IMPA1, ITGB1, KCNJ2, LILRA2, MALT1, MYH8, NLRP12, NPHP1, ORC4, PARD6A, PDF, PREX1, PRKCB, PSMB10, RAB8B, RBM39, RHOT2, RNF212, RPS17, SEMG1, SFRP4, SH3GLB1, SNAPIN, SNW1, SSX2IP, TFCP2L1, TOP2A, TRIM17, TTBK2, TTN, YWHAQ

Column: NIHMS1554664-supplement-Sup_DataSet_5.xlsx-GO_AD-Unnamed_91
Caption: top of the list by performing an incremental enrichment analysis (Methods, see Supplementary Data 4–**5**)  Supplementary Data 5 Gene ontologies of brain disorder risk genes based on cMAGMA
Genes (46): ARHGAP40, AXL, B3GALT6, CACYBP, CAMSAP1, CDHR5, CENPO, CEP131, CHD1L, COG7, CORO1C, ERN2, EXOC6, FBXO6, GOT2, GSS, HTRA2, IFNGR2, IL27, ITIH2, IVL, KCNS1, KIF17, LYST, MCMDC2, MT1B, MYH10, MYO1E, NDRG4, PCSK9, PDCD4, PDIA3, PSMB11, RCOR2, RELA, RPL35A, RPS15A, SIGLEC10, SLC34A1, SPAG16, TICAM2, TKT, TMED9, TNFSF4, TRAF3, TRIM14

Column: NIHMS1554664-supplement-Sup_DataSet_5.xlsx-GO_AD-Unnamed_92
Caption: top of the list by performing an incremental enrichment analysis (Methods, see Supplementary Data 4–**5**)  Supplementary Data 5 Gene ontologies of brain disorder risk genes based on cMAGMA
Genes (45): ADAR, ARF1, AXIN1, C14orf39, CABS1, CD40, CENPE, CEP85, DUSP10, FUT2, GNMT, H3-3B, HHEX, HS2ST1, ID3, IFT46, IGFBP5, KCNAB1, LIN7A, LYN, MADCAM1, MT1E, NMT1, PIAS3, PPP1R9A, RAB8A, RBBP5, RFTN1, RIGI, RPS27L, RPSA, SERINC5, SOD1, SPN, SRPK2, STAT3, STK11, TEKT3, TLR6, TNFAIP2, TPT1, TRAPPC11, TRAT1, TRIP10, USP8

Column: NIHMS1554664-supplement-Sup_DataSet_5.xlsx-GO_AD-Unnamed_93
Caption: top of the list by performing an incremental enrichment analysis (Methods, see Supplementary Data 4–**5**)  Supplementary Data 5 Gene ontologies of brain disorder risk genes based on cMAGMA
Genes (44): APP, BMP7, CHMP2A, CTNNB1, DDAH1, ELANE, FOXA3, FUT7, GPR17, HOOK1, HS3ST3A1, ID2, IGHMBP2, IL1B, IL23R, KCNK3, KIF25, LRRK2, MAP2K1, MAP3K7, MEIOC, MYB, NEXN, P3H1, PPP4R2, PRKAA1, PTPN6, RALB, RANBP1, RASGEF1B, RB1, RILP, ROPN1L, RPA2, RPL35, RPS23, SLN, SUFU, TBC1D20, TRAF6, TRIM5, TSC2, VCP, WDR35

Column: NIHMS1554664-supplement-Sup_DataSet_5.xlsx-GO_AD-Unnamed_94
Caption: top of the list by performing an incremental enrichment analysis (Methods, see Supplementary Data 4–**5**)  Supplementary Data 5 Gene ontologies of brain disorder risk genes based on cMAGMA
Genes (44): APC, ARG1, ARPC5, ATP5F1C, B4GALNT4, C7, CARD11, CDK1, CENPE, CHST9, CLIP1, CLPP, COL1A2, CPSF3, CRKL, CSF3, CUL4A, DAPK1, DRC5, GLUL, GPS2, HBA2, IFI16, KIF13A, MAPK15, MFHAS1, NASP, NFE2L2, OXT, PEX14, POLR1B, PPID, PRKCA, PRNP, RAB5A, RGS13, SALL1, SERPINC1, SET, SLC20A2, SLC30A1, TOE1, UBE2N, WDR81

Column: NIHMS1554664-supplement-Sup_DataSet_5.xlsx-GO_AD-Unnamed_95
Caption: top of the list by performing an incremental enrichment analysis (Methods, see Supplementary Data 4–**5**)  Supplementary Data 5 Gene ontologies of brain disorder risk genes based on cMAGMA
Genes (43): AIM2, ANGPT1, ANTXR1, APOA1, ATG3, BNIP3, BPTF, CCNB1, CHMP1A, CST3, DOCK4, DRD2, DYNC2I2, FKBP1B, GCNT1, GTF2A2, LGALS9, MAP1A, MED1, MSH6, MYO1G, NODAL, PDE4D, PDS5A, POMP, RAD51B, RIPK4, RPGRIP1L, RPL14, RPLP1, SFTPD, SLC26A5, SNAPIN, SUCLA2, TBC1D10A, TMED10, TMOD4, TRIM37, UBE2J1, UVRAG, VASP, VDAC2, VPS37B

Column: NIHMS1554664-supplement-Sup_DataSet_5.xlsx-GO_AD-Unnamed_96
Caption: top of the list by performing an incremental enrichment analysis (Methods, see Supplementary Data 4–**5**)  Supplementary Data 5 Gene ontologies of brain disorder risk genes based on cMAGMA
Genes (44): AHCY, APOD, ATG12, C9, CACYBP, CD14, CD3E, CDK5RAP2, CDK5RAP3, CHN1, CIB2, CPNE7, CRK, CTSH, CXCL8, ENKUR, ERN2, EXOC3L4, FBXO30, FOSB, GLE1, GPHRB, JMJD1C, KIF3A, KIT, KRAS, MICALL1, NKX2-3, PRDX3, PRMT1, PXYLP1, RFXAP, RPS24, SERINC5, SHROOM1, TAF4B, TEX19, TKFC, TMEM108, TRAPPC12, TRH, TRIM52, USP3, ZRANB3

Column: NIHMS1554664-supplement-Sup_DataSet_5.xlsx-GO_AD-Unnamed_97
Caption: top of the list by performing an incremental enrichment analysis (Methods, see Supplementary Data 4–**5**)  Supplementary Data 5 Gene ontologies of brain disorder risk genes based on cMAGMA
Genes (44): ARHGAP22, B3GNT7, CA2, CALR, CD180, CGAS, CLVS2, CPLX3, CREB3L1, CSDC2, DIAPH1, FBH1, FBXL5, GATAD2A, GNAT1, GPAM, GYPA, IFT43, IQGAP1, JAM3, KIF12, MAP1LC3A, MED13, MICALL2, MYO10, PACSIN2, PDCD4, PEX5, POLK, PPM1B, PRDM2, PRKCE, PRKD1, PRL, PZP, RAB33B, RAD51D, RPS26, SLC25A31, SRRM1, TLR9, TP53, TRAPPC4, ZBTB1

Column: NIHMS1554664-supplement-Sup_DataSet_5.xlsx-GO_AD-Unnamed_98
Caption: top of the list by performing an incremental enrichment analysis (Methods, see Supplementary Data 4–**5**)  Supplementary Data 5 Gene ontologies of brain disorder risk genes based on cMAGMA
Genes (43): AKT3, ANXA1, BCL2, C9orf72, CD96, CDK1, CFL2, CIB1, CKB, COMMD1, EVPL, FZD3, GNAI2, HDAC5, HES3, HTRA1, IDH1, IFNA6, IRAK2, ITGB3BP, KIF13A, LIPG, MYH9, NSMCE3, NUP43, PFKM, POFUT4, PPAT, PRKAA1, PSMD13, PUM1, RAB43, RBBP6, RPL37A, S100A1, SEPTIN12, SPP1, SRP14, ST3GAL2, SYBU, TRAF2, USP6, VAMP2

Column: NIHMS1554664-supplement-Sup_DataSet_5.xlsx-GO_AD-Unnamed_99
Caption: top of the list by performing an incremental enrichment analysis (Methods, see Supplementary Data 4–**5**)  Supplementary Data 5 Gene ontologies of brain disorder risk genes based on cMAGMA
Genes (42): ACAN, ANP32E, ATF1, CATSPER3, CCT2, CD34, CREB1, DDB1, DHX9, ENY2, EYA1, FADD, FEZ1, GAL3ST4, GOLGB1, IFNA8, KATNB1, KCNIP3, LIF, LRSAM1, MT1X, MYBL1, MYO7A, NFKB1, OTULIN, PDX1, PKNOX2, PPA2, PROK2, PSRC1, PTEN, PTPN22, RANGAP1, ROR1, RPL12, RPS2, SH3BP4, SLC38A9, STK24, TRIM8, TRPV5, UCHL3

Column: NIHMS1554664-supplement-Sup_DataSet_5.xlsx-GO_AD-Unnamed_100
Caption: top of the list by performing an incremental enrichment analysis (Methods, see Supplementary Data 4–**5**)  Supplementary Data 5 Gene ontologies of brain disorder risk genes based on cMAGMA
Genes (42): AHSA1, B4GALT3, BRIP1, CACNB2, CAMP, CDK2, CNR1, CXCL10, DLG2, ENPP3, FANCM, FBXW2, FEZ1, FGFRL1, FYTTD1, GPR62, GRK2, IDH3A, IL1RAP, IL6ST, JTB, KLK14, LRRK2, MAPK3, NHLH2, NMD3, NPC1, NUSAP1, OXSR1, PLK3, POGZ, PSENEN, ROCK2, RPL23A, SESN2, SETD1B, SFRP1, TDG, TEKT5, TNFSF18, WFS1, ZAP70

Column: NIHMS1554664-supplement-Sup_DataSet_5.xlsx-GO_AD-Unnamed_101
Caption: top of the list by performing an incremental enrichment analysis (Methods, see Supplementary Data 4–**5**)  Supplementary Data 5 Gene ontologies of brain disorder risk genes based on cMAGMA
Genes (42): ACAP3, AP2A2, APC, APC2, ARG1, BICD1, CABYR, COMMD1, DAG1, DCAF4, DDRGK1, DHODH, EIF5, EPO, EREG, GOLGA8B, HNRNPA2B1, HSPH1, KCNC1, KIF23, MYO1A, PARP1, PDIA3, PGLYRP3, PIP4K2A, PMAIP1, PPARGC1A, PUM1, RABGEF1, RPL10A, SCCPDH, SF3B3, SHE, SIN3A, SLX4, SMC2, STK3, TERT, TSSK4, UBXN2A, UNC45A, ZNF366

Column: NIHMS1554664-supplement-Sup_DataSet_5.xlsx-GO_AD-Unnamed_102
Caption: top of the list by performing an incremental enrichment analysis (Methods, see Supplementary Data 4–**5**)  Supplementary Data 5 Gene ontologies of brain disorder risk genes based on cMAGMA
Genes (41): AKR1C3, ANP32B, APOE, ARL8A, BMPER, CARD11, CCN2, CKAP2, COPS5, DST, EGR1, ERBB2, ETS1, FBXW8, GHRL, GLYR1, GPI, GRB2, HBA1, HTRA2, IFT81, KCNE3, LLGL1, MYO5B, NOP56, NRIP1, NUDT7, ODF1, PGLYRP2, PHB1, RNASE2, RPS27A, RWDD1, SPRR1B, SYCP2, TRAPPC8, TRIM28, TTF1, TUBGCP4, VPS33B, WDR59

Column: NIHMS1554664-supplement-Sup_DataSet_5.xlsx-GO_AD-Unnamed_103
Caption: top of the list by performing an incremental enrichment analysis (Methods, see Supplementary Data 4–**5**)  Supplementary Data 5 Gene ontologies of brain disorder risk genes based on cMAGMA
Genes (41): ABCB6, ATXN10, BORA, CACNA1H, CENPC, DCAF10, DDX39A, DTD1, EXOC7, FLACC1, FOXO3, FTO, GPER1, GPR35, HS3ST6, IDO1, LRPPRC, MAPRE1, MDFI, MTA1, NPRL3, NTRK1, NUSAP1, PMEL, PRKD2, PRPSAP2, PSMB4, RALB, RAP1GAP2, RPS29, SPRR1A, TIMM29, TMEM131L, TPM4, TRIM56, TUBA1A, UBQLN1, UCHL1, VCPIP1, WIPI2, XRCC2

Column: NIHMS1554664-supplement-Sup_DataSet_5.xlsx-GO_AD-Unnamed_104
Caption: top of the list by performing an incremental enrichment analysis (Methods, see Supplementary Data 4–**5**)  Supplementary Data 5 Gene ontologies of brain disorder risk genes based on cMAGMA
Genes (41): ABR, ATP13A2, ATP5PD, BACE1, BCL2, BLM, CBX4, CD80, CHMP2A, CHMP4B, CLEC4G, COL8A2, CORO6, DNAJC28, FOXK2, GTF2H2, HAVCR2, ITIH3, KIF11, KIF5A, KNL1, MGME1, OR5T1, PIWIL2, PKP4, RAB38, RAC1, RAMP2, RPL41, RPN2, RPS11, SERPINB7, SFRP1, SPAG17, SRF, SUMO1, TBC1D14, TGFB1, TRIM13, TTC21B, ZNF703

Column: NIHMS1554664-supplement-Sup_DataSet_5.xlsx-GO_AD-Unnamed_105
Caption: top of the list by performing an incremental enrichment analysis (Methods, see Supplementary Data 4–**5**)  Supplementary Data 5 Gene ontologies of brain disorder risk genes based on cMAGMA
Genes (41): ANTXR1, ARL3, ATP5IF1, CAV3, CD36, CDK5RAP2, CENPC, CENPO, CHUK, ECRG4, FAF1, GAS6, GDAP1, GPS2, GRIN3B, IFNB1, MAPK8IP1, MBD1, MCM8, MT1F, NLRX1, NT5C3B, OBSL1, PDE4DIP, PRKCB, RAD54B, RARA, RASIP1, RPL13A, RPS28, SAXO1, SDC3, SHPRH, SRSF6, STIP1, TCAP, TPCN1, VAPA, VEGFA, VPS11, WDR19

Column: NIHMS1554664-supplement-Sup_DataSet_5.xlsx-GO_AD-Unnamed_106
Caption: top of the list by performing an incremental enrichment analysis (Methods, see Supplementary Data 4–**5**)  Supplementary Data 5 Gene ontologies of brain disorder risk genes based on cMAGMA
Genes (40): ABAT, ADAR, AP3S2, BAIAP2, CCR2, CENPE, CIB3, DNA2, EME2, ERBIN, ETV2, FSHB, GAK, HELB, HK1, ISG20, KCNC4, KRT1, LAMTOR4, MAP3K7, MT1H, MYO7B, NEK6, NEURL2, NUMA1, NUP153, PGLYRP4, PIP5K1A, PURA, RGS22, RPS8, SLC34A1, STK24, TBCK, TERF1, TGFB1, TMPRSS2, TPCN2, UBA52, YWHAG

Column: NIHMS1554664-supplement-Sup_DataSet_5.xlsx-GO_AD-Unnamed_107
Caption: top of the list by performing an incremental enrichment analysis (Methods, see Supplementary Data 4–**5**)  Supplementary Data 5 Gene ontologies of brain disorder risk genes based on cMAGMA
Genes (41): AGT, ANGPTL4, ANO9, AP2A2, ATP1B1, BHLHA15, CHTF18, CLDN6, DAP, DIO3, DUSP10, DYNC1I1, FGF21, HIF3A, KCNC3, KCNQ4, KIF21A, KRAS, LAX1, LYZL4, MET, MFSD8, MT1A, MTSS2, NDST3, NUP85, OLFM4, PDCD6IP, RPL17, SIGLEC11, SIK1, SLFN11, SMARCAL1, SP1, SYCP1, TACC1, TGFB3, TLN2, TLR9, TRIM54, UBC

Column: NIHMS1554664-supplement-Sup_DataSet_5.xlsx-GO_AD-Unnamed_108
Caption: top of the list by performing an incremental enrichment analysis (Methods, see Supplementary Data 4–**5**)  Supplementary Data 5 Gene ontologies of brain disorder risk genes based on cMAGMA
Genes (39): APH1A, BMAL1, BMP4, BNIP3, CENPU, CORO1B, CTNNB1, DNMT3A, DRG1, FLRT2, GATAD2B, GOLPH3L, HAMP, HAND1, HNRNPU, IL15, IL6, INO80, IRS2, KATNB1, KIF11, LY9, MAP3K6, MT1M, NLRP3, NPLOC4, PEX11B, PGAM1, RIN2, SCAMP5, SIVA1, SYCE1L, SYCP3, SYMPK, TP53INP1, TRIM58, UBFD1, WDR19, WNT2

Column: NIHMS1554664-supplement-Sup_DataSet_5.xlsx-GO_AD-Unnamed_109
Caption: top of the list by performing an incremental enrichment analysis (Methods, see Supplementary Data 4–**5**)  Supplementary Data 5 Gene ontologies of brain disorder risk genes based on cMAGMA
Genes (39): ABCA1, AP4M1, ATG4C, BAHD1, CENPH, CFL1, CHRNB4, CPNE1, CX3CR1, DRC1, DRC2, DUT, DYNLRB1, EGFLAM, EHD4, FLCN, GAS2L1, HOXA5, IDE, IFITM2, IFNW1, IL5, KIFC3, NFKBIZ, OR13F1, PREX1, PRKACB, PRKD1, SLC38A2, SRP9, STARD13, SYT11, TANK, TEAD1, TIPE2, TPPP, TRIM46, USF2, WEE2

Column: NIHMS1554664-supplement-Sup_DataSet_5.xlsx-GO_AD-Unnamed_110
Caption: top of the list by performing an incremental enrichment analysis (Methods, see Supplementary Data 4–**5**)  Supplementary Data 5 Gene ontologies of brain disorder risk genes based on cMAGMA
Genes (39): ADCY10, ATL3, BBS4, BCL2, BICD2, C3, CDAN1, CFAP251, COBL, DAB2IP, DCST1, DGKQ, DRC4, E2F8, ETS1, EXOSC4, FYCO1, GH1, HGSNAT, IGHMBP2, LARS1, MITD1, MYO1D, P4HB, PCID2, PTN, RNF212B, RPS27A, SDC4, SERP1, SESTD1, SGIP1, SLFN14, SMARCA5, STAT3, TCF4, TJP1, TPP1, WNT5A

Column: NIHMS1554664-supplement-Sup_DataSet_5.xlsx-GO_AD-Unnamed_111
Caption: top of the list by performing an incremental enrichment analysis (Methods, see Supplementary Data 4–**5**)  Supplementary Data 5 Gene ontologies of brain disorder risk genes based on cMAGMA
Genes (37): ABL2, ADORA1, AKTIP, ALOX5AP, APAF1, ARHGAP32, CDK5R1, DRC7, DYNC2I1, EFNA1, EIF3E, FSCN2, GLI3, GOLGA4, GRIA2, GRM7, HAVCR2, IFT122, IL18R1, IL33, KATNB1, MYO1F, NDST2, PIF1, PSMF1, PTEN, RACGAP1, RPAIN, SETD2, SLC52A2, SOX4, SYCE3, TBL2, TLE1, TMED9, WTAP, XPC

Column: NIHMS1554664-supplement-Sup_DataSet_5.xlsx-GO_AD-Unnamed_112
Caption: top of the list by performing an incremental enrichment analysis (Methods, see Supplementary Data 4–**5**)  Supplementary Data 5 Gene ontologies of brain disorder risk genes based on cMAGMA
Genes (37): ADGRB3, ADRA1A, AGT, ATG16L2, BTBD18, CCN4, CEP44, CHST14, CLTC, CNPY3, CXCL10, DDRGK1, DNTT, DYNC2H1, DYRK3, FLII, GNB2, HAUS6, IFI16, IFITM1, IFNL1, IL18RAP, KAT6B, KCNJ5, KCTD1, KEL, KIF2C, KTN1, LHX2, MAPT, NUP214, PARP2, RPL32, RSPH1, RUNX2, SUN1, TP53

Column: NIHMS1554664-supplement-Sup_DataSet_5.xlsx-GO_AD-Unnamed_113
Caption: top of the list by performing an incremental enrichment analysis (Methods, see Supplementary Data 4–**5**)  Supplementary Data 5 Gene ontologies of brain disorder risk genes based on cMAGMA
Genes (37): APC, ATG3, ATP8B2, BORCS5, CCDC40, CHMP4C, CNP, COL14A1, DDX41, DGKZ, FBXL16, FMNL1, HOOK3, HTR2B, ID2, ITGB3BP, LAMP1, LRRK2, MAFK, MAPK8, MAS1, MIS18A, NDRG1, NPR1, PLN, PTK2B, RAD21L1, RIPK1, S100A8, SDC2, SEM1, SERPINE2, SQSTM1, TBX2, TGFBR1, WNT1, ZC3H12A

Column: NIHMS1554664-supplement-Sup_DataSet_5.xlsx-GO_AD-Unnamed_114
Caption: top of the list by performing an incremental enrichment analysis (Methods, see Supplementary Data 4–**5**)  Supplementary Data 5 Gene ontologies of brain disorder risk genes based on cMAGMA
Genes (37): ADSS1, ANP32E, ATF2, ATG4B, CAT, CHAF1B, CHRNA2, CNOT7, CSGALNACT2, CTSV, CXCL8, EEF1D, ENG, FBXL13, GEM, HIP1, HRK, HSH2D, IRF1, KCNRG, MX2, MYO18A, NDEL1, P2RX1, PITPNA, PKLR, POLN, PRKCD, RPS3A, SAP18, SNCA, TBC1D4, TBCD, TERB1, TLR2, TNFRSF4, VGF

Column: NIHMS1554664-supplement-Sup_DataSet_5.xlsx-GO_AD-Unnamed_115
Caption: top of the list by performing an incremental enrichment analysis (Methods, see Supplementary Data 4–**5**)  Supplementary Data 5 Gene ontologies of brain disorder risk genes based on cMAGMA
Genes (37): ADAM2, ARF1, ARF6, CA9, CALU, CENPC, CEP131, CFAP36, DAB2IP, DOCK1, FSCN2, GABARAP, GINS2, GJA8, GJB6, GJC3, GPX3, GUSB, HTT, IFNA2, IFT22, IL11RA, IL1B, ITSN2, MAP1A, MYO10, OTOP1, P2RX4, PADI4, PARP9, PTTG2, RPL37, RPS6KB1, SEMA3E, STING1, STK39, SUMO1

Column: NIHMS1554664-supplement-Sup_DataSet_5.xlsx-GO_AD-Unnamed_116
Caption: top of the list by performing an incremental enrichment analysis (Methods, see Supplementary Data 4–**5**)  Supplementary Data 5 Gene ontologies of brain disorder risk genes based on cMAGMA
Genes (37): ABRAXAS2, ADPRH, C3AR1, CALM1, CD55, CENPS-CORT, DVL1, EGFR, ERBB2, FEZ2, G3BP1, GARNL3, GJB6, GLB1, IFNE, IL21, KIF3A, LAT, MIP, MMP7, MYO1D, NPY5R, NUP62, PARK7, PPP1R13L, PRKCSH, PSMC2, RPA1, SHTN1, SLC6A4, SYBU, TEKT4, TNFSF9, TUBA1A, TWIST1, UBXN2B, UHMK1

Column: NIHMS1554664-supplement-Sup_DataSet_5.xlsx-GO_AD-Unnamed_117
Caption: top of the list by performing an incremental enrichment analysis (Methods, see Supplementary Data 4–**5**)  Supplementary Data 5 Gene ontologies of brain disorder risk genes based on cMAGMA
Genes (35): ANKRD17, APOE, ARPC4, ATP10D, B3GNT2, BMPR1A, CDYL, CPEB2, DNALI1, DYNC1LI2, ENTR1, FCER2, GAA, GAS2, GJA3, GOLGA7, IFIT1, IL22RA2, KAT2A, KLHL17, LRP1, MEI4, MTOR, NDUFV2, NLRC5, NPFF, OPRD1, PLK4, PRL, RBBP4, SHPRH, SRC, THOC6, TNFSF14, TUBA1C

Column: NIHMS1554664-supplement-Sup_DataSet_5.xlsx-GO_AD-Unnamed_118
Caption: top of the list by performing an incremental enrichment analysis (Methods, see Supplementary Data 4–**5**)  Supplementary Data 5 Gene ontologies of brain disorder risk genes based on cMAGMA
Genes (34): ACTA2, ARRB1, CCR7, CD34, CDCA5, CFAP100, COL1A1, COX5A, CUX1, CYP1A1, DPP4, ENOPH1, GLUL, GPER1, GSTM2, H3-3A, HAS2, KHDRBS1, NLRP9, NR4A2, PCK1, PDPK1, PLIN3, PRUNE1, RAB33B, RAN, RPL7, RPS3, TERF2, TMEM201, TRIM62, TTC21A, TULP4, ZFYVE19

Column: NIHMS1554664-supplement-Sup_DataSet_5.xlsx-GO_AD-Unnamed_119
Caption: top of the list by performing an incremental enrichment analysis (Methods, see Supplementary Data 4–**5**)  Supplementary Data 5 Gene ontologies of brain disorder risk genes based on cMAGMA
Genes (33): ACVR2A, ADCYAP1, ANKRD53, ARHGAP29, ARHGEF2, CCDC88B, CHRNA7, CHST11, DNAAF1, DST, EIF5A, ERCC3, FGF8, HRC, HSP90B1, HTRA1, ICAM4, IFNA10, KCTD3, MYBPC1, NCAPG2, PCNA, PPY, SLC9B1, SNCA, STOM, SYNPO2, TLR9, TNFRSF11A, TUFM, WNT1, WWP2, ZBTB1

Column: NIHMS1554664-supplement-Sup_DataSet_5.xlsx-GO_AD-Unnamed_120
Caption: top of the list by performing an incremental enrichment analysis (Methods, see Supplementary Data 4–**5**)  Supplementary Data 5 Gene ontologies of brain disorder risk genes based on cMAGMA
Genes (33): BCL11B, BCL2L11, CDC25C, DLG4, DSEL, EPPIN-WFDC6, FOXC2, HOOK3, ICAM5, IGHMBP2, ISG15, MAD2L2, MAPK7, MCPH1, MYO18A, PHLDB2, PLK1, PREB, PSMC3, PSPH, RAMP3, ROMO1, RPL7A, SCRIB, SLC9B2, SOD1, SUFU, TOR1B, UBE2M, UBXN2A, UCP1, UVRAG, VAV1

Column: NIHMS1554664-supplement-Sup_DataSet_5.xlsx-GO_AD-Unnamed_121
Caption: top of the list by performing an incremental enrichment analysis (Methods, see Supplementary Data 4–**5**)  Supplementary Data 5 Gene ontologies of brain disorder risk genes based on cMAGMA
Genes (32): AASDHPPT, ADAMTS4, AKT1, ANXA2, APP, ARHGAP24, ATG4D, BCL2L12, CADM4, CARD9, CENPN, CETN3, CLTA, CTH, CTNND1, DKK1, EIF2AK4, GINS4, GPR4, HPSE2, INTU, KIF5C, MYO6, NASP, PAK1, PPARGC1A, RAB1B, RAB8A, SMAD3, SNAP25, SNCA, TOR1A

Column: NIHMS1554664-supplement-Sup_DataSet_5.xlsx-GO_AD-Unnamed_122
Caption: top of the list by performing an incremental enrichment analysis (Methods, see Supplementary Data 4–**5**)  Supplementary Data 5 Gene ontologies of brain disorder risk genes based on cMAGMA
Genes (32): ACTG1, ADGRB1, ADPRHL1, ATG13, BECN1, CDKN2A, CENPV, CNTFR, CORIN, CR1, CRK, DERL1, DLL4, HSPA8, ID3, IQUB, MOBP, NDNF, NEIL2, NLRP12, NXT1, PLK2, PLSCR1, PSME3, RAP1GDS1, RFC3, RPS3, SEPTIN2, SON, SVIL, WNT3, ZC3HAV1

Column: NIHMS1554664-supplement-Sup_DataSet_5.xlsx-GO_AD-Unnamed_123
Caption: top of the list by performing an incremental enrichment analysis (Methods, see Supplementary Data 4–**5**)  Supplementary Data 5 Gene ontologies of brain disorder risk genes based on cMAGMA
Genes (32): BCL10, CANX, CCBE1, CDT1, CHTOP, CLDN5, CRHBP, CSPG4, DEFB1, DYNLRB2, FAU, FBH1, FBXW9, FOXJ1, HMGA2, IFNA2, KRT6A, MCPH1, MMP26, MTCL1, MYO5A, P2RX3, PFN1, PGM5, RGS3, RIPK1, SKA1, SMCR8, SRRM1, SSPN, TNFSF4, YKT6

Column: NIHMS1554664-supplement-Sup_DataSet_5.xlsx-GO_AD-Unnamed_124
Caption: top of the list by performing an incremental enrichment analysis (Methods, see Supplementary Data 4–**5**)  Supplementary Data 5 Gene ontologies of brain disorder risk genes based on cMAGMA
Genes (31): AK8, B4GAT1, CCND1, CCR3, CHAF1A, CNTN2, EIF4H, EPO, FMN2, GIT2, LRP1, LTV1, MAML1, MATN3, MYH6, MYRIP, NCAPD3, NLRP7, ORC3, PAM, PCBP2, PDCD6IP, PI4K2A, PRKACB, PROX1, SLC39A12, SMURF2, SPTBN5, TAOK2, TRIM59, ULK1

Column: NIHMS1554664-supplement-Sup_DataSet_5.xlsx-GO_AD-Unnamed_125
Caption: top of the list by performing an incremental enrichment analysis (Methods, see Supplementary Data 4–**5**)  Supplementary Data 5 Gene ontologies of brain disorder risk genes based on cMAGMA
Genes (32): ACVR1C, CDK1, CENPU, CHST2, CIB4, CLDN9, CLVS1, DHX9, DRC10, ECM2, FOLR1, GNRH1, GRTP1, HMGN3, IFNA1, JUND, KRT1, LILRB2, LRRC41, MIS12, MYO1C, NCMAP, NUP42, PAK1, PNPT1, PRKAR1A, PRKD1, RILPL2, S100A8, SAXO1, U2AF1L4, UBB

Column: NIHMS1554664-supplement-Sup_DataSet_5.xlsx-GO_AD-Unnamed_126
Caption: top of the list by performing an incremental enrichment analysis (Methods, see Supplementary Data 4–**5**)  Supplementary Data 5 Gene ontologies of brain disorder risk genes based on cMAGMA
Genes (31): ANK3, ASS1, BNIP2, CFAP52, CHST1, CNOT7, CRH, DDB1, EMILIN1, ENAM, GBA1, HHEX, HS3ST5, KCNJ11, KCNJ2, KIF5B, MYL4, NHERF1, PANX1, PBK, PDLIM1, PDXK, PRR7, RPS27A, RPS3, SHCBP1, SRSF1, TNFAIP3, USP37, WHAMM, WT1

Column: NIHMS1554664-supplement-Sup_DataSet_5.xlsx-GO_AD-Unnamed_127
Caption: top of the list by performing an incremental enrichment analysis (Methods, see Supplementary Data 4–**5**)  Supplementary Data 5 Gene ontologies of brain disorder risk genes based on cMAGMA
Genes (32): AURKB, B3GALT6, BRSK1, CATSPER2, CBL, CENPH, CHEK1, CLEC5A, CXCL12, DCAF8, H3-4, IDO1, IFT20, IFT54, INHA, IQGAP1, LGALS9, MBP, MYO1E, PEX5, PRDM14, RAB39A, RASGRP1, RCSD1, REG3G, REV1, SERPINF1, SGK1, SP1, SRP19, VPS72, WDR33

Column: NIHMS1554664-supplement-Sup_DataSet_5.xlsx-GO_AD-Unnamed_128
Caption: top of the list by performing an incremental enrichment analysis (Methods, see Supplementary Data 4–**5**)  Supplementary Data 5 Gene ontologies of brain disorder risk genes based on cMAGMA
Genes (32): A1CF, AMBRA1, ARHGAP17, ARPC4, B3GNT4, BCL2L11, CENPX, DDC, DEFA1, FBXO44, FEV, FEZ1, FOXN1, HAP1, HSPD1, ITGB3, KCNS1, LDHC, MX1, NCBP1, NDFIP1, NUP58, PACS2, PFN1, PKD2, RAC1, RCC2, SERPINB9, SIK3, SMARCA5, TCF4, VDAC1

Column: NIHMS1554664-supplement-Sup_DataSet_5.xlsx-GO_AD-Unnamed_129
Caption: top of the list by performing an incremental enrichment analysis (Methods, see Supplementary Data 4–**5**)  Supplementary Data 5 Gene ontologies of brain disorder risk genes based on cMAGMA
Genes (31): ADM, ANXA2, AREG, ARMC7, ATP8A2, CHD1, CNIH2, CYP27B1, DIXDC1, DYNC1I1, FUCA1, HUS1, ICAM2, IFT172, IRF9, LGALS3, LNX2, MYH4, NDUFS3, NF1, RABGEF1, SEPTIN1, SGSM2, SNCA, SOCS5, SUN5, THOC7, TRIM32, VHL, WNT10B, YDJC
